Gene lists read by software from the paper's tables and supplementary files (Rummagene). Names were converted to human gene symbols, whatever the organism studied; row order is not kept.

Genes (38): DVL1, AKT1S1, MAPKAP1, BECN1, TSC1, SESN2, GSK3A, EEF2K, PIK3R4, AKT2, RHEB, PTEN, PHLPP1, ULK2, IRS1, PDPK1, CDC73, MYC, IGF1R, ULK1, MTOR, GSK3B, AKT1, PRKAA2, SQSTM1, MAX, PDK1, TSC2, PIK3C3, MLST8, EIF4EBP1, RICTOR, PSMC5, PIK3CD, NBR1, RPS6KB1, RBSN, RPTOR
Column: 277_2026_6765_MOESM1_ESM.xlsx-genemania-genes-Symbol

Genes (717): ZNF653, C5orf47, RNF208, PPP2R2C, KMT2B, ZSWIM4, DACT2, NLRX1, SLC12A7, ARID3A, SLC45A3, GNG13, MUC5B, USH1G, DYNC2I1, HSPB6, C10orf71, GAA, KLHL29, POLR2E, RAB3D, PLEC, COL9A3, SLC12A3, ZNF324B, RADIL, HSPB7, ADAM2, SCUBE1, PANX2, AGPAT3, CDIPT, MGAT3, ERI3, IL32, MAPK14, CUX1, CAMSAP3, DGKD, NPR2, TST, ERBB4, REPIN1, CHST13, SOX8, MUC2, CPLX1, BEGAIN, ASPHD2, TNRC6C, FERMT2, ACKR3, ITPK1, RNF225, PROM2, ELFN1, RNF223, CEP170B, SMOC2, HOOK2, PALM, WNK2, ADAMTS10, DUSP22, EIF3B, VGLL4, HDGFL2, SH2B2, ANKS1A, ITPR2, WDR90, CBFA2T3, CREB5, IQSEC1, NDUFS7, GALNT9, CEP131, FGF23, HSF5, BLCAP, SGSH, PKD1, ASB13, BUD31, CABP1, SH2D3A, SEMA6B, RASAL3, NUBP2, EPN1, HCN3, TUBD1, RFX1, CLPSL1, TOP1MT, TMEM132C, SNAPC1, ABHD8, PHF2, DIP2B, UNKL, GGTLC1, ZMIZ1, DOHH, NFIC, TBKBP1, HEYL, ARHGAP45, MEST, PSMB6, SDK2, FBF1, SSC5D, PIK3R2, SNX8, EPHA8, HMG20B, GRIN2C, FGFR3, MEGF8, SCAMP4, FASN, SPINT2, SMARCA4, ZFHX3, SCAF1, KLF2, KDM2B, ARPC5L, CARMIL2, MPIG6B, TRIM56, LINGO3, ASPG, PHLDB3, PEAR1, URGCP, AIRE, LTA, KCNK5, BSG, PLEKHF1, BBS4, PTGIS, RAB36, HDAC4, RPS5, COL23A1, TUBAL3, AMOTL2, NUP210L, ARMC5, TMEM94, PSPN, AGAP3, RNF224, CLK3, RNF26, MSL1, CRAMP1, CDH23, CYTH4, GIGYF1, PLCB2, KCNN1, CACNA1G, MBD3, NFATC1, MAN2B1, SLC19A1, CNN1, ARSI, LMX1B, SSTR3, PLXNB2, SAMD4B, RBCK1, DCLK2, APC2, LSR, MIIP, POMGNT2, RANGAP1, DCHS1, PRKCZ, GUCY2D, CPNE7, DNAH17, NUMBL, CCDC57, GPT, CELSR1, STX11, NUP210, CIT, EIF3G, ABCA2, TBX3, KIF1A, ERICH1, LARP1, UVSSA, CPED1, LY6E, SNX19, TRAF3, ATG16L2, APOE, DUSP8, RASGEF1C, LSM14B, ALKBH4, PTDSS2, CIBAR2, MMEL1, ZNF469, NEB, TNFRSF1B, SCNN1D, SH3D19, ADISSP, UBASH3A, ADAM12, GPC1, GRID2IP, MIER2, DVL1, MYMK, USP35, ANKRD9, B3GAT1, ZC3H4, TNPO2, PPL, ACMSD, MEGF10, ROR2, ATP1A3, PLIN4, SNRNP70, CUX2, WWP2, SGCB, INTS1, TRIB2, PAX8, RTL1, DPYSL4, ZBTB47, PEX14, U2AF2, PGGHG, TRABD, DNAAF5, ANKS3, WNT11, VSIG8, ZNF837, ADAMTS14, TENT5B, CD7, TTLL12, ZNF777, ZNF541, QTGAL, FOSB, CREBBP, PLCB3, MYT1, TMEM120A, RTN4R, RASIP1, ZMPSTE24, TRAPPC12, SPPL2B, CARD11, ELFN2, SYNPO, TSC2, LMNB2, SS18L1, PFN3, GDAP1L1, HSPA9, MCF2L, CHAD, NOTCH1, RIN1, ARAP1, PRDM16, ATP11A, IRF2BP1, CLIP1, GLDC, DNAJC5, LTB4R, ZBED4, ZNF358, DMRTB1, DDX11, DOK7, CHST3, WNT5A, FBRSL1, TENM3, MYRF, RREB1, ZNF524, IPO8, PRSS27, PNLDC1, KXD1, MTA1, COL6A1, ZBTB7A, ZNF362, SPTBN2, ZC3HC1, WNT7B, TCIRG1, TBC1D10B, ITIH1, NISCH, TNFRSF14, TCERG1L, SLC26A8, CLTCL1, PFAS, ARHGEF16, SHANK1, ZNF696, PWP2, KRT8, MYO18A, PLIN5, ITGA7, B4GALNT4, RNF126, FBXO41, OBSCN, MAP7D1, FARP1, KLC2, EXD3, HSPB9, IRS1, SMAD9, TTC34, VASN, CASKIN1, PRKCD, OTOF, ENPP7, KRABD3, IRS2, CBX6, KIF19, LFNG, MLLT6, CCDC154, CELA2A, KSR1, BCL3, CDR2L, DHX37, TFR2, VCF1, VAV2, DAPK1, SUGP1, KLHL26, TMEM192, ARFGAP1, SPEM2, SNAPC4, ADAMTS7, NCOR2, PACS2, PIAS4, ZNF689, AJAP1, MIDN, FSCN2, PCNX1, TNS1, CPSF1, USP22, ISM2, PGPEP1, ZFPM1, TENT5C, RHBDF1, ZNF135, NEU4, FAM227A, SYTL1, PRR12, MIEF1, ISG15, PC, MATN1, PGAP6, TBC1D1, FPGS, PGAM5, SLC9A3, NEURL1, MAB21L4, NEURL1B, REM1, ZNF324, MAB21L2, HAGH, MTCL3, CPT1A, DPEP3, NEURL4, TPO, CDHR5, C1QTNF4, SLC6A3, ANAPC2, ATCAY, SH2D5, MYO19, TIGD5, INSYN2A, AP3D1, CYP21A2, PNKP, MYO15A, PTX4, LRP1, SACK1H, TMEM150B, GOLGA3, HLX, LHX6, HCN4, TRIP13, H1-6, SAMD10, GAK, COL18A1, JUP, SH2B3, ABCA7, SHKBP1, PRRC2A, HNRNPM, WNT2B, PRICKLE2, C4BPB, TOPAZ1, ATAD3A, HSD11B1L, NCDN, ZFTA, BTBD2, PREX1, PRDM8, SART1, SBF1, CCDC183, SLC25A37, GJA3, HPCAL1, SKI, PLXNA1, SIPA1L3, SRC, GAS2L1, NRGN, KIF26A, ENG, PIGQ, TPGS1, CROCC, FAM234A, CCDC124, PNPLA6, CLSTN1, KIF13A, PLAT, CHST12, MYO7A, DLGAP2, NHERF4, ADAM8, LRFN3, MUC5AC, CRTC1, TBC1D16, MTHFSD, ULK1, VASP, EVI5L, SNX20, PTGDR2, NECTIN4, ACOX1, PKLR, ADORA2A, GON4L, SH3RF3, CBARP, TELO2, RPGRIP1L, SHANK3, TBXA2R, L1TD1, PKP3, GGT7, IP6K3, ACACB, CAPN10, ZNF672, ASPSCR1, PAK4, TLCD3B, SHC2, EHBP1L1, DGKZ, GPR62, PLPPR3, MEX3B, CD248, SREBF2, PROB1, PAFAH1B1, USP42, PRKAG2, CATSPER1, B3GNT9, ASS1, LTBP3, TRIP10, PCGF6, ALDH1A3, PIEZO1, INSR, RAC3, AGRN, ABHD16B, ATP8B1, OCA2, C9orf50, CYB5D2, MRC2, ABCC3, MICALL2, FLT4, EHMT1, HVCN1, DHX34, LIMK2, CEP164, TFEB, PPP6R1, TRIO, PNPLA2, MGAT5B, UBAP1L, GDF7, DEF6, HSPA12B, RGS12, FBN3, AGAP2, GSDMD, PLD4, RPTOR, KRTCAP3, WDR81, TDRD6, GYS1, NPHP4, GLI2, DNTTIP1, PDLIM4, TNK2, SBK1, HOXA5, ALDH3B2, WNT9B, DNMT3B, GFI1, TMEM184A, MEX3D, NR1H4, STXBP2, IBA57, SLC4A11, MFSD6L, NACC1, CLCN7, SIRT7, COL22A1, VWA3A, INAVA, PXMP4, A3GALT2, ZNF787, RABAC1, ANKRD33B, PRXL2B, COL27A1, SPSB3, EPPK1, DIDO1, SEMA6C, RPS6KA1, COQ8A, TRAF7, ZDHHC8, BIN1, PDPK1, ADCY9, ZDHHC14, ADARB2, FNDC11, TMEM250, RET, TJP3, LRFN4, SPSB4, CACNA1H, NUAK2, AMPD3, SURF6, PTGDS, ASZ1, BAG6, KCND3, TLE2, ZNF205, GPR75-ASB3, JAG2, ARHGEF17, A1BG, CILP2, LRFN1, ANGPTL5, PML, ZNF316, CDX1, POLRMT, MYO9B, NUP62, KIF7, DOT1L, CLASRP, MUC4, PES1, HMCN2, SRSF10, REXO1, SALL3, C1orf159, GDF1, GRIN3B, POR, LCAT, VPREB1, COL9A2, CEP104, CCDC102A, PPP6R2, EEF1A2, FMNL1, BICRA, CDH4, TADA2B, MAST4, SNED1, UPF1, SOWAHA, WDR97, KCNG2, ZC3H18, TAB1, TFAP2E, MYH14, TMC6, CETN1, AQP1, PTPRS, NIBAN2, CCDC88B, TYK2, LMTK2, GPR26, TMEM259, MARCKS, BOD1L2, GNA11, TNRC18, SF3B3, TAMALIN, ARMC10, CPT1B, KIAA1549L, TLE4, LRRC24, LRP8, CHST8, RGS19, NPAS3, CPLX3, CATSPER2, ASPNAT, BIRC7, CTU1, TUBG2, KRTAP10-8, MPST, ABCA3
Column: 277_2026_6765_MOESM2_ESM.xlsx-Sheet1-Gene_refGene

Paper: PMC12816080
